Gene lists read by software from the paper's tables and supplementary files (Rummagene). Names were converted to human gene symbols, whatever the organism studied; row order is not kept.

Genes (872): AADAC, AADACL2, ABCA12, ABCA13, ABHD12B, ABHD5, ABHD6, ABLIM1, ABLIM2, ABTB3, ACAD9, ACADL, ACAP3, ACAT2, ACKR3, ACP3, ADAMTS5, ADGRD2, ADGRF4, ADGRL3, ADH1A, ADH1C, ADH7, ADIRF, ADM, ADORA2B, ADRB2, ADTRP, AFDN, AGO4, AHNAK, AHNAK2, AHRR, AJUBA, AKR1B10, AKR1C1, AKR1C3, ALDH2, ALDH3A2, ALOX12, ANG, ANGPTL5, ANK3, ANKRD22, ANKRD35, ANKRD37, ANKRD7, ANO1, ANO8, ANXA2, ANXA3, ANXA7, ANXA8, ANXA9, AOPEP, APCDD1, AQP1, AQP3, AQP9, AR, AREG, ARG1, ARHGAP23, ARHGEF4, ARHGEF5, ARL4A, ARRDC4, ASAP3, ASCL2, ASGR1, ASNS, ASPA, ATL1, ATP13A5, ATP5PF, ATP6V1C2, AUTS2, AXIN2, AZGP1, B3GALT4, BAG1, BAIAP2, BAX, BBOX1, BCL11A, BCL11B, BCL2L10, BCL6, BDKRB1, BDKRB2, BEX5, BICD2, BLMH, BMAL2, BMP7, BNC1, BSPRY, BTBD16, BTC, BTG3, C11orf52, C14orf132, C19orf33, C1QL1, C1QTNF7, C1orf116, C1orf198, C3orf52, CA12, CA13, CA2, CA6, CAMK1D, CAMKK1, CAMKMT, CAPNS2, CARD10, CARD18, CARD19, CAST, CAV2, CAVIN1, CBR1, CBX7, CCDC120, CCDC3, CCDC6, CCDC68, CCDC74B, CCDC80, CCL13, CCL23, CCL27, CCN5, CCN6, CD1A, CD1E, CD209, CD24, CD34, CD3E, CD44, CD9, CDC50B, CDCP1, CDH1, CDH13, CDH22, CDH3, CDHR1, CDKL2, CDKN1C, CDS1, CDSN, CEACAM6, CEBPA, CEBPG, CELSR1, CENPP, CEP68, CERS3, CES5A, CFAP251, CFAP43, CFD, CFH, CFHR3, CGNL1, CHMP4C, CHODL, CHRNA9, CISD1, CITED2, CITED4, CKB, CKMT1B, CLCA2, CLCA4, CLDN1, CLDN23, CLDN5, CLDN8, CLEC3B, CLIC3, CLIP4, CLN8, CLXN, CNFN, CNTNAP3, COL13A1, COL17A1, COL21A1, COL27A1, COL4A5, COL4A6, CORIN, CORO6, COXFA4L3, CPA3, CPE, CPXM2, CRABP2, CRCT1, CRIP1, CRY2, CRYBG2, CRYM, CST6, CSTA, CTNNBIP1, CTSV, CXADR, CXCL12, CXCL14, CYB5A, CYB5D1, CYB5R2, CYP26B1, CYP2C9, CYP2E1, CYP2J2, CYP3A4, CYP3A5, CYP3A7, CYP4B1, CYP4F2, CYP4F3, CYP4F8, CYP4X1, DAAM1, DACH1, DACT2, DAZ2, DAZL, DCN, DDB2, DDR1, DDX17, DEFB1, DEGS1, DENND2C, DGAT2, DGCR2, DGCR6L, DHCR24, DHCR7, DHRS1, DKK3, DLG2, DLG3, DLG5, DLL1, DMKN, DNAH3, DNAI3, DNAJB2, DOCK3, DOK4, DPP6, DSC1, DSC3, DSG1, DSG3, DSP, DST, DUOX1, DUOX2, DUSP1, DUSP14, ECHDC3, EDN1, EDN2, EFHC2, EFNA1, EFNB2, EFS, EGFR, EGLN3, EGR1, EGR2, ELF5, ELL2, ELL3, ELMOD1, ELN, ELOVL4, ELOVL7, EMP2, EMX2, ENTPD3, EPB41L4B, EPCAM, EPHA4, EPHX2, EPN2, EPN3, EREG, ESR1, ESRP1, ESYT3, ETS2, EXOSC6, EXPH5, EZR, F11R, F13A1, FA2H, FABP5, FAM107A, FAM110A, FAM135A, FAM13C, FAM162A, FAM167A, FAM174A, FAXDC2, FBLN1, FBXL16, FBXW7, FCER1A, FCGBP, FERMT1, FGF5, FGFBP1, FGFR2, FGFR3, FHL2, FLG, FLRT2, FLRT3, FOXD3, FOXQ1, FRZB, FUT1, FUT2, FZD10, G6PC1, GABRB1, GABRE, GALNT3, GAN, GAREM1, GAS2L1, GATA3, GATM, GCK, GDA, GDPD2, GGT1, GIPC2, GJA1, GJB2, GJB6, GLDN, GLIS1, GLTP, GNAI1, GP1BB, GPD1, GPLD1, GPR62, GPR87, GPT2, GRAMD1C, GREM2, GRHL2, GRHL3, GSTA2, GSTA3, GSTA4, GSTT1, H4C3, H4C4, HAL, HAS3, HCAR3, HDC, HEBP2, HES2, HES5, HIP1R, HLF, HMGCR, HMGCS1, HOMER2, HOOK1, HOXA7, HOXA9, HPGD, HRH1, HS6ST1, HSD11B1, HSPA1A, HSPA4L, HSPB1, ID1, ID2, ID4, IDE, IFNLR1, IFT57, IGFL2, IGSF9, IL11RA, IL18, IL1R2, IL1RN, IL20RA, IL20RB, IL22RA1, IL33, IL36G, IL36RN, IL37, IMPA2, INAVA, INHBB, IPPK, IRF6, IRGC, IRX3, IRX4, IRX5, ISM1, ITM2A, IVL, JAG1, JUP, KANK1, KCNJ2, KCNK1, KCTD1, KCTD11, KCTD15, KCTD4, KDF1, KIAA0930, KIF1B, KIT, KITLG, KLF4, KLF5, KLF8, KLK1, KLK10, KLK11, KLK5, KLK7, KLK8, KRT1, KRT10, KRT13, KRT14, KRT15, KRT16, KRT17, KRT2, KRT23, KRT31, KRT33A, KRT34, KRT5, KRT6B, KRT6C, KRT75, KRT77, KRT78, KRTAP9-4, KRTDAP, LAD1, LAMA3, LAMB3, LAMB4, LAMC2, LCE1E, LCE1F, LCE2A, LCE2B, LCE2C, LCE3B, LCE3D, LCN2, LDAF1, LDLR, LEPR, LFNG, LGALS3, LGALS7, LGALSL, LGI3, LIMK2, LIN7B, LIPC, LMO1, LNPEP, LNX1, LOC102724197, LRATD1, LRIG1, LRIG3, LRP4, LRRC1, LRRC32, LRRC8E, LSS, LY6D, LY6G6C, LY6K, LYPD3, LYPD5, LYSMD4, MAB21L2, MAF, MAGI1, MAL, MAL2, MALL, MAN1B1, MAOA, MAP4K5, MAP7, MAPK13, MAPKBP1, MARVELD2, MBOAT2, MCF2L, METRNL, MFAP4, MFSD2A, MGST1, MGST2, MIA2, MICAL2, MLLT10, MNMIP1, MPP7, MPZL2, MRTFB, MSMB, MSMO1, MUC15, MUCL1, MYO5B, MYO5C, MYO6, MYOF, NANOG, NAP1L2, NCOR1, NCS1, NDFIP2, NDRG1, NEBL, NEO1, NET1, NFIB, NFIX, NFKBIA, NFS1, NGEF, NHSL3, NIBAN2, NIPAL2, NIPSNAP3A, NLRP1, NLRX1, NMNAT3, NMU, NOD2, NPR3, NPTX1, NPY1R, NR1D1, NTF4, NTN1, NTRK2, NUAK1, OCA2, OCIAD2, ODF2, OLFML2A, OSBPL2, OSR2, OVOL1, OVOL2, P3H2, PAK6, PAMR1, PARD6G, PCDH11Y, PCGF3, PCSK2, PDGFRL, PDZD2, PDZK1IP1, PER2, PERP, PGAP4, PGGHG, PGLYRP4, PHF8, PHYHD1, PIERCE2, PIK3C2G, PIM1, PKDREJ, PKP3, PLA2G3, PLA2G4B, PLAGL1, PLD1, PLD4, PLEK2, PLEKHA1, PLEKHA7, PLEKHG3, PLEKHG5, PLPP3, PLPPR4, PNRC1, POF1B, PON3, PPIC, PPL, PPP1R13L, PPP1R14C, PPP2R2C, PPP2R3A, PPP4R4, PPP6R1, PRDX2, PRKCI, PRRX2, PRSS16, PRSS2, PRSS22, PSAT1, PTGER3, PTGS1, PTN, PTPN13, PTPN21, PTPN3, PTPRF, PTPRN2, PTPRS, RAB11A, RAB11FIP1, RAB11FIP4, RAB25, RAB3D, RAB7B, RAI2, RALBP1, RAPGEF1, RAPGEFL1, RASAL2, RASEF, RASGEF1C, RASIP1, RBP1, RCAN3, RDH12, RGMB, RHBDL2, RIC3, RIPK4, RNF128, RNF141, RNH1, RORA, RPL13, RPL7A, RPRML, RPTN, RSPH1, RSPO1, RUNDC3B, RUSC2, RXRA, S100A14, S100A16, S100A2, S100A7, S100A8, S100A9, S100P, S1PR5, SAMD10, SASH1, SCARA5, SCEL, SCGB1D1, SCGB1D2, SCGB2A2, SCN11A, SCNN1A, SCRN2, SDC1, SDR16C5, SERPINA12, SERPINB13, SERPINB2, SERPINB3, SERPINB4, SERPINB7, SERPINB8, SERTAD4, SFRP2, SGMS1, SGPP2, SH3BGRL2, SH3D19, SH3PXD2A, SH3YL1, SHROOM3, SLC10A3, SLC16A10, SLC16A14, SLC16A5, SLC19A3, SLC22A23, SLC22A3, SLC24A3, SLC27A6, SLC2A1, SLC2A4RG, SLC31A2, SLC38A1, SLC39A2, SLC46A2, SLC5A1, SLC6A14, SLIT2, SLITRK6, SLPI, SLURP1, SMAD1, SMARCC2, SMPD3, SMPDL3A, SNX21, SOD3, SOHLH1, SORD, SOWAHC, SOX7, SP5, SP8, SPACA9, SPATA18, SPINK1, SPINK5, SPINT2, SPRR1A, SPRR1B, SPRR2B, SPRR2D, SPRR2G, SPRR4, SPTLC3, SPTSSB, SQLE, SQOR, SRD5A1, STAR, STARD5, STMN2, STOX2, STXBP6, STYK1, SULT1E1, SULT2B1, SYNE2, SYNGR2, SYT17, SYTL1, TAC1, TACC2, TACSTD2, TBC1D8, TBX1, TC2N, TCERG1L, TFAP2B, TFCP2L1, TGM1, THBD, THSD4, TIPARP, TLCD3A, TM7SF2, TMC5, TMEM125, TMEM132B, TMEM154, TMEM204, TMEM25, TMEM254, TMEM45A, TMEM45B, TMEM79, TMPRSS11F, TMPRSS4, TNFRSF25, TNS4, TOB1, TOLLIP, TOM1L2, TP53AIP1, TP63, TPD52L1, TPPP3, TPRG1, TRA2A, TRIM29, TRIM7, TRPM1, TSNARE1, TSPAN5, TSPAN8, TSPYL1, TSPYL5, TUBA4A, TUBB2A, TUBB4B, TUBB6, TUFT1, TUSC1, TWIST2, TXN, TYRP1, UBAC1, UBR4, UGT1A6, UGT3A2, UNC93A, VAMP8, VANGL1, VAV3, VIPR1, VIT, VPS13D, VSNL1, VWC2, WDFY3, WDR72, WFDC5, WHRN, WIF1, WNT11, WNT16, WNT3, WNT4, XG, XKR4, XKRX, YBX3, YOD1, ZBTB34, ZBTB43, ZC2HC1A, ZC3H12A, ZFP36L2, ZFYVE21, ZMYM2, ZNF143, ZNF185, ZNF264, ZNF273, ZNF750, ZSCAN4
Column: 12916_2017_851_MOESM1_ESM.xls-S17-Unnamed_16

Genes (113): ADIRF, AHNAK, ALDH2, ALOX12, ANXA2, ANXA9, AOPEP, APCDD1, ASCL2, AXIN2, BAIAP2, BMP7, C11orf52, CAMKMT, CDC50B, CDCP1, CDKL2, CELSR1, CFAP251, CHMP4C, CLDN5, CLIC3, CLXN, CORIN, CYB5R2, CYP26B1, CYP4X1, DPP6, DSP, EFNB2, EFS, ELOVL7, EMX2, ENTPD3, EPN2, ESR1, FCGBP, FGFR2, FLRT2, FOXQ1, FRZB, FZD10, GABRB1, GALNT3, GATA3, GCK, GIPC2, GJA1, GJB2, GRHL2, HES5, HLF, HOXA7, HOXA9, ID1, IFNLR1, IRX5, JUP, KCTD1, KCTD15, LAMA3, LAMC2, LIPC, LRRC1, LYSMD4, MAB21L2, MAL, MAL2, MALL, MAPK13, METRNL, NET1, NFIX, NMNAT3, NMU, NTN1, NTRK2, NUAK1, OCA2, OSR2, OVOL1, PLEKHA7, PLEKHG3, PON3, PPP1R13L, PTN, PTPRS, RASGEF1C, RBP1, RNH1, RORA, SFRP2, SGPP2, SH3D19, SH3PXD2A, SH3YL1, SLC38A1, SMPD3, SPATA18, SPTSSB, STMN2, TACC2, TACSTD2, TBX1, TFAP2B, TMEM125, TMEM25, TOLLIP, TSPYL5, TWIST2, WNT3, ZFYVE21, ZNF750
Column: 12916_2017_851_MOESM1_ESM.xls-S17-Unnamed_17

Genes (751): A2M, AADAT, ABCE1, ACOT7, ACSL3, ACSL4, ADAM19, ADAM28, ADAMTS20, ADAMTS4, ADCY1, ADGRA3, ADORA3, AEBP1, AFG2A, AGPAT5, AGPS, AGT, AIM2, AKAP6, ANGPT1, ANKRD10, ANLN, ANO4, ANP32E, ANXA5, AP1S2, APBB1IP, API5, APIP, APOC1, APOL6, ARAP3, ARHGAP15, ARHGAP18, ARHGAP21, ARL6IP1, ARMCX3, ARPC1B, ARPP21, ASB9, ASPM, ATAD2, ATM, ATP11C, ATP6V1C1, B3GNT2, B4GALT5, B4GALT6, BAHCC1, BANK1, BCAN, BCAT1, BCL2A1, BCORL1, BDP1, BFAR, BICD1, BIRC5, BLM, BLTP3A, BRCA1, BRIP1, BRIX1, BST2, BTN3A1, BUB1, BUB1B, C14orf39, C17orf58, C1GALT1, C1QA, C1QB, C2, C2CD5, C3AR1, C7orf25, C8orf48, CALU, CAPRIN1, CARD8, CBFB, CBX3, CCDC34, CCDC50, CCL4, CCL8, CCNA2, CCPG1, CCR1, CCR7, CCT5, CD19, CD1D, CD2, CD247, CD28, CD300A, CD38, CD3D, CD48, CD53, CD5L, CD72, CD83, CD86, CD8A, CDC25A, CDC42BPA, CDC5L, CDC6, CDC7, CDCA2, CDCA5, CDCA8, CDH19, CDK2AP1, CDKN2A, CEBPZ, CENPA, CENPF, CENPI, CENPK, CENPN, CEP55, CFI, CGGBP1, CGREF1, CHD1L, CHEK1, CHEK2, CHORDC1, CHST11, CIP2A, CIT, CKAP2, CKAP2L, CKLF, CKM, CKS1B, CKS2, CLDN12, CLIC4, CMTM7, CNIH3, CNN3, COL11A2, COL12A1, COLEC11, CPAP, CPNE5, CR1L, CR2, CRISPLD1, CRNKL1, CSAG1, CSAG2, CSAG3, CSGALNACT1, CTHRC1, CTPS1, CTSB, CXCL10, CXCL11, CXCL13, CXCL8, CXCL9, CXCR4, CXCR5, CYBB, CYRIB, DAB2, DACT1, DARS2, DBF4, DCAF13, DCBLD2, DDX18, DEK, DFFB, DHFR, DHX40, DIAPH3, DLC1, DLGAP5, DLL3, DLX1, DNA2, DNAH14, DNAJC10, DNAJC2, DNM1L, DOCK10, DOCK11, DONSON, DPY19L1, DPY19L3, DPY19L4, DSCC1, DTL, DUSP6, DYRK3, E2F3, E2F5, E2F7, ECT2, EDEM3, EIF5B, ELAPOR2, ELOVL5, EME1, EMILIN2, ENO3, ENTHD1, ENTPD6, EPDR1, EPHA3, EPS8, EPYC, ERO1A, ESCO2, ETNK1, ETV1, EXO1, FAM216A, FANCA, FANCD2, FANCI, FAP, FASTKD2, FASTKD3, FBXO5, FCER1G, FCGR2A, FCGR3A, FCGR3B, FCRL1, FCRL5, FDCSP, FERRY3, FGF13, FIGNL1, FKBP11, FLOT1, FLVCR1, FMN2, FMNL3, FN1, FNDC1, FNDC3B, FUCA2, FYB1, FZD3, FZD5, G2E3, GABRG2, GALNT5, GALNT7, GAS7, GASK1B, GBP1, GBP5, GCNT2, GDF15, GFOD1, GIMAP2, GIT2, GLS, GNG2, GOLT1B, GORAB, GPATCH4, GPM6B, GPR18, GPR180, GPR34, GPR65, GPR85, GRK3, GSDME, GXYLT1, GZMB, H2AC15, H4C8, HAUS6, HAVCR2, HDGFL3, HEATR1, HERC4, HERC5, HEY1, HHEX, HLTF, HMCN1, HMG20A, HMGA2, HMMR, HNMT, HPS1, HPS3, HPS5, HRK, HS6ST2, HSPA13, HSPD1, HSPH1, HYCC1, ICAM1, IDO1, IFI16, IFI30, IFI44, IFI44L, IFIT2, IFT81, IGF2BP3, IGLL1, IGSF6, IKBIP, IKZF1, IL13RA2, IL1B, IL1RAP, IL2RA, ILF3, IMPA1, INPP5F, INTS8, IQGAP2, ISYNA1, ITGA1, ITGAL, ITGB2, ITGB3, ITK, JAK3, JCHAIN, KBTBD2, KBTBD8, KCNJ10, KCNN4, KDELR2, KHDC4, KIAA1586, KIF11, KIF18A, KIF1B, KIF23, KIRREL1, KLHL23, KLHL41, KLRD1, KMO, KNTC1, KRAS, LAMA1, LAMB1, LAPTM5, LARS1, LCP2, LDHB, LEF1, LEPROTL1, LHFPL2, LILRB1, LILRB2, LIPA, LMNB1, LMOD3, LOC389831, LONP2, LOXL3, LPGAT1, LPIN1, LPXN, LRP12, LRP8, LRRC39, LRRCC1, LRRTM4, LSG1, LUC7L3, LUM, LY96, LYAR, LYPD1, MAD2L1, MAGEA1, MAGEA10, MAGEA2B, MAK16, MAP4K4, MARCHF1, MCM10, MCM8, MCPH1, MDM4, MEF2C, MELK, MELTF, MERTK, METAP1D, MGP, MICB, MKLN1, MMP12, MMP13, MMP16, MMP3, MND1, MPEG1, MPPED2, MRAS, MRPL42, MS4A4A, MS4A6A, MSH6, MSN, MSR1, MTBP, MTDH, MTERF1, MTERF3, MTFR2, MTHFD1L, MTHFD2L, MTIF2, MTMR6, MTR, MTRR, MYBL1, MYBPC1, MYH3, MYOZ2, NAMPT, NANOS1, NARS2, NASP, NAV2, NBN, NCAPG2, NCAPH, NCBP2, NCEH1, NCR1, NDC80, NEDD4L, NES, NFKBIE, NID2, NLGN1, NLRC3, NNMT, NNT, NOM1, NOP58, NOX4, NR2F1, NR2F2, NR4A1, NRIP1, NSD2, NT5DC3, NUDCD1, NUDT3, NUDT4, NUF2, OAS3, ODF2L, ODR4, OIT3, OPA1, P2RY8, PACC1, PAK1IP1, PARP1, PARP9, PARPBP, PBK, PCDH15, PCDH7, PCLAF, PCM1, PDE4B, PDE7A, PDLIM3, PGBD1, PHACTR1, PHF20L1, PHLDA1, PHTF1, PHTF2, PIF1, PIK3R3, PIKFYVE, PIMREG, PKD2, PLA1A, PLA2G4A, PLAC8, PLAT, PLCL2, PLEK, PLEKHA8, PLK1, PLP1, PLPP5, PMS2, PNPT1, POC1B, POGLUT2, POLQ, POLR1B, POT1, POU2AF1, PPARGC1A, PPAT, PPFIBP1, PPHLN1, PPM1H, PPP1CC, PPP1R9A, PRC1, PRDM13, PRKAR2B, PRP4K, PRR11, PSMC3IP, PTPRC, PTTG1, PTTG2, PUS7, PUS7L, PYHIN1, PZP, RABEP1, RAD18, RAD54L, RANBP17, RAP2B, RASGRP3, RASSF4, RASSF8, RBM26, RCN1, RESF1, RFC4, RGS1, RGS20, RHOQ, RIF1, RIPOR2, RLBP1, RNASE2, RNF166, RPGR, RPN2, RRM2, RRN3, RSAD2, RTKN2, RTP4, RTTN, RUMY1, RUNX2, RWDD4, S100A1, S100A4, S100B, SACS, SALL1, SAMD9, SAMD9L, SAMHD1, SAMSN1, SASS6, SBNO1, SCARB2, SCHIP1, SDCBP, SDSL, SEMA3A, SEMA3B, SEMA6A, SEPTIN9, SERP1, SERPINE2, SESTD1, SFRP4, SGK1, SH2B3, SH2D1A, SH3TC2, SHC4, SHCBP1, SHROOM2, SIGLEC1, SIX4, SKA1, SKA2, SKA3, SLAMF7, SLC20A1, SLC25A13, SLC26A4, SLC26A7, SLC2A13, SLC30A6, SLC37A3, SLC38A6, SLC40A1, SLC43A3, SLC6A15, SLCO2B1, SMARCA5, SMC2, SMC4, SMCHD1, SMPX, SMS, SMYD1, SNTB1, SNX10, SNX4, SNX5, SOCS6, SORL1, SOX11, SOX2, SP110, SPAG5, SPP1, SPRY2, SPRY4, SPTA1, SRSF7, ST3GAL2, ST3GAL6, STARD3NL, STAT1, STEAP1, STK17A, STON1, STRADB, STRIP2, SULF1, SYNJ1, SYNM, SYNPO2, TAF1A, TBC1D31, TBC1D7, TBX2, TCN1, TFB2M, TFEC, TFPI2, TGDS, THBS4, THEMIS2, TIA1, TIGD7, TIMELESS, TIPRL, TK1, TLR2, TLR4, TLR7, TMED5, TMEM132A, TMEM135, TMEM230, TMEM263, TMEM33, TMEM64, TMEM67, TNFRSF21, TNFSF4, TNS3, TOP2A, TOR1AIP2, TPM1, TPM2, TPM3, TPST1, TRAF3IP3, TRAF5, TRAM1, TRIB2, TRIM38, TRIM49, TRIM9, TRO, TRPM8, TSLIG3A, TSNAX, TTC17, TTN, TUSC3, TYMS, TYW3, UBD, UBE2C, UBE2T, UGGT1, UHRF1, USP34, USP47, VAV1, VCAM1, VCX, VCX2, VCX3A, VNN2, VPS41, VXN, WARS1, WDFY1, WDHD1, WIPF1, XAF1, XPO1, YIPF4, ZBTB10, ZBTB41, ZEB2, ZMYND8, ZNF106, ZNF146, ZNF207, ZNF215, ZNF229, ZNF23, ZNF26, ZNF281, ZNF283, ZNF3, ZNF302, ZNF354A, ZNF404, ZNF449, ZNF45, ZNF451, ZNF473, ZNF512, ZNF587, ZNF644, ZNF664, ZNF697, ZNF708, ZRANB2
Column: 12916_2017_851_MOESM1_ESM.xls-S17-Unnamed_18

Genes (56): A2M, ACOT7, APBB1IP, APIP, BST2, BUB1, C1QB, C3AR1, CCR1, CCT5, CD28, CD5L, CD86, CHST11, CTHRC1, E2F7, ETV1, FCRL1, FCRL5, FMN2, FMNL3, GAS7, GDF15, HAVCR2, LCP2, LEPROTL1, LILRB1, LILRB2, LY96, MAP4K4, MARCHF1, MELTF, MSR1, NAV2, PARP1, PHACTR1, PHTF2, PTPRC, RUNX2, S100A1, SALL1, SEMA3B, SERPINE2, SLC20A1, SLC25A13, SLC26A4, SRSF7, STARD3NL, TBC1D31, TBC1D7, THBS4, TLR4, TMEM230, TNS3, ZNF229, ZNF697
Column: 12916_2017_851_MOESM1_ESM.xls-S17-Unnamed_19

Genes (1025): AADAC, AADACL2, ABCA12, ABCA13, ABCC3, ABCD3, ABHD12B, ABHD17B, ABHD5, ABLIM1, ABLIM2, ABTB3, ACAD9, ACAP3, ACAT2, ACKR3, ACOX2, ACP3, ADAM18, ADCY4, ADGRD2, ADGRL3, ADH1A, ADH1C, ADH7, ADIRF, ADM, ADORA2B, ADTRP, AFAP1L2, AFDN, AGPAT3, AHNAK, AHNAK2, AHRR, AJUBA, AKAP13, AKR1B10, AKR1C1, AKR1C3, ALDH2, ALOX12, ANG, ANGPTL5, ANK3, ANKRD22, ANKRD35, ANKRD37, ANO1, ANO8, ANXA2, ANXA3, ANXA7, ANXA8, ANXA9, AOPEP, APCDD1, AQP1, AQP3, AQP5, AQP9, AR, ARB2A, AREG, ARG1, ARHGAP23, ARHGEF4, ARHGEF5, ARID1B, ARID5B, ARL4A, ARL6IP1, ARL8A, ARPC5L, ARSG, ARVCF, AS3MT, ASAP3, ASGR1, ASNS, ATG16L2, ATG4B, ATP13A5, ATP1B1, ATP5PF, ATP6V0A1, ATP6V1C2, AUTS2, AXIN2, AZGP1, B2M, B3GALT4, BAG1, BAIAP2, BAX, BBOX1, BCL11A, BCL11B, BCL2L10, BDKRB1, BDKRB2, BEX5, BICD2, BLMH, BLTP1, BMAL2, BMP7, BNC1, BNIP3L, BORCS6, BPY2B, BSPRY, BTBD16, BTBD7, BTC, BTG3, C11orf52, C19orf33, C1QL1, C1orf116, C1orf198, C3orf52, CA12, CA2, CA6, CADM1, CAMK1D, CAMKK1, CAPG, CAPNS2, CARD10, CARD18, CARD19, CAST, CAV2, CAVIN1, CBFA2T3, CBR1, CBX7, CCDC120, CCDC174, CCDC191, CCDC3, CCDC68, CCDC74B, CCDC80, CCL13, CCL19, CCL23, CCL27, CCN5, CCN6, CCNL1, CD1A, CD1B, CD1C, CD1E, CD209, CD24, CD34, CD36, CD3E, CDC50B, CDCP1, CDH1, CDH13, CDH22, CDH3, CDHR1, CDK11B, CDKL2, CDKL5, CDKN1C, CDKN2D, CDS1, CDSN, CEACAM6, CEBPA, CEBPB, CEBPG, CENPP, CEP126, CEP290, CEP68, CERS3, CES5A, CFAP251, CFAP43, CFAP61, CFAP68, CFAP91, CFAP92, CFD, CFH, CGNL1, CH25H, CHIC2, CHMP2B, CHMP4C, CHODL, CISD1, CITED4, CKB, CKMT1B, CLCA2, CLDN1, CLDN5, CLDN8, CLEC3B, CLIC3, CLN8, CLXN, CNFN, CNN1, CNNM4, CNTNAP3, COL13A1, COL17A1, COL18A1, COL21A1, COL27A1, COL4A5, COL4A6, COL6A1, COMTD1, CORIN, CORO6, COX7A1, COXFA4L3, CPA3, CPE, CPM, CPXM2, CRABP2, CRCT1, CRIP1, CRY2, CRYBG2, CRYM, CSH1, CSRP2, CST6, CSTA, CSTB, CTNNBIP1, CTSV, CUL5, CXADR, CXCL12, CXCL14, CYB5A, CYB5D1, CYB5R2, CYP26B1, CYP2C18, CYP2C9, CYP2E1, CYP2J2, CYP2R1, CYP3A4, CYP3A5, CYP3A7, CYP4B1, CYP4F2, CYP4F3, CYP4F8, CYP4X1, DAAM1, DACH1, DACT2, DCN, DDR1, DDX17, DDX24, DEFB1, DEFB103A, DEGS1, DENND2C, DEXI, DGAT2, DGCR2, DGCR6L, DGCR8, DHCR24, DHCR7, DHRS1, DHRS9, DKK3, DLG2, DLG3, DLG5, DLL1, DMKN, DNAH3, DNAI3, DNAJB2, DOCK3, DOK4, DPP6, DSC1, DSC3, DSG1, DSG3, DSP, DST, DUOX1, DUSP1, DUSP14, DYNC1LI2, DYNLL1, EAPP, ECHDC2, ECHDC3, ECSCR, EDF1, EDN1, EDN2, EEIG1, EFHC2, EFNA1, EFNB2, EFS, EGFR, EGLN3, ELF5, ELL2, ELL3, ELMOD1, ELOVL3, ELOVL4, ELOVL7, EML4, EMP2, EMX2, ENC1, ENTPD3, EPAS1, EPB41L4B, EPCAM, EPHA4, EPHX2, EPN2, EPN3, ERAS, EREG, ERICH1, ERICH5, ESR1, ESRP1, ETS2, EXPH5, EZR, F11R, F13A1, FA2H, FABP5, FAM107A, FAM110A, FAM131A, FAM13C, FAM162A, FAM167A, FAM174A, FAM209B, FASTK, FAXDC2, FBLN1, FBXL16, FBXL17, FBXO3, FBXO36, FBXW7, FCER1A, FCGBP, FERMT1, FGF5, FGFBP1, FGFR2, FGFR3, FHL2, FHOD3, FLG, FLRT2, FLRT3, FMO2, FOXC1, FOXP1, FOXQ1, FRZB, FUT1, FUT2, FUT3, FZD10, G6PC1, GABRB1, GABRE, GALNT3, GAN, GAREM1, GAS2L1, GATA3, GATM, GCK, GDA, GDPD2, GEMIN4, GGT1, GIPC2, GJA1, GJB2, GJB6, GLCCI1, GLDN, GLIPR2, GLIS1, GLRX, GLTP, GNAL, GP1BB, GPD1, GPLD1, GPR62, GPR87, GPT2, GRAMD1C, GREM2, GRHL2, GRHL3, GSTA2, GSTA3, GSTA4, GSTP1, GSTT1, H2AC18, H2AC8, H2AJ, H4C2, H4C3, H4C4, HACD2, HACD3, HAL, HAO2, HAS3, HCAR3, HDAC4, HDC, HEBP2, HES2, HES5, HIP1R, HLA-DQA2, HLF, HMGCR, HMGCS1, HOMER2, HOMER3, HOOK1, HOXA7, HOXA9, HPGD, HRH1, HS6ST1, HSD11B1, HSD17B1, HSD3B1, HSPA4L, HSPB1, ICAM5, ID1, ID2, IDE, IDNK, IFI27, IFI27L1, IFNLR1, IGFBP7, IGFL2, IL11RA, IL18, IL1R2, IL1RN, IL20RA, IL20RB, IL22RA1, IL36G, IL36RN, IL37, IL4R, IL6R, IL7R, IMPA2, INAVA, INHBB, IPPK, IRF2BP2, IRF6, IRGC, IRX3, IRX4, IRX5, ISM1, ITM2A, IVL, JAK1, JDP2, JMJD1C, JUP, KCNJ2, KCNK1, KCTD1, KCTD11, KCTD4, KDF1, KIAA0513, KIAA0930, KIF16B, KIF1B, KIT, KLF5, KLF6, KLF8, KLK1, KLK10, KLK11, KLK5, KLK7, KLK8, KMT2A, KMT2E, KRT1, KRT10, KRT13, KRT14, KRT15, KRT16, KRT17, KRT2, KRT23, KRT33A, KRT34, KRT5, KRT6B, KRT6C, KRT77, KRT78, KRT9, KRTCAP3, KRTDAP, LAD1, LAMA3, LAMB3, LAMB4, LAMC2, LAMP3, LATS2, LCE1E, LCE1F, LCE2A, LCE2B, LCE2C, LCE3B, LCE3D, LCN2, LDAF1, LDLR, LEPR, LFNG, LGALS2, LGALS3, LGALS7, LGALSL, LGI3, LIN7B, LINS1, LIPC, LIX1, LMO1, LOC102724197, LRATD1, LRP4, LRRC32, LRRC8A, LSS, LURAP1L, LY6D, LY6G6C, LY6K, LYNX1, LYPD3, LYPD5, LYPLA1, LYSMD4, MAF, MAGI1, MAL, MAL2, MALL, MAN1B1, MAOA, MAP1B, MAP1LC3B, MAP3K20, MAP4K5, MAP7, MAPK13, MAPKBP1, MARVELD2, MBOAT2, MCF2L, ME1, MED1, METRNL, MFAP4, MFSD12, MGST1, MGST2, MICAL2, MICU3, MIER1, MLLT10, MNMIP1, MOGAT1, MPC1, MPP7, MPZL2, MSMB, MSRB1, MT1M, MT1X, MTUS2, MUC1, MUC15, MUCL1, MVK, MYL6, MYLK, MYO19, MYO5B, MYO5C, MYO6, MYOF, NANOG, NBPF11, NBPF3, NCOR1, NCS1, NDFIP2, NEBL, NEFL, NEO1, NET1, NFIB, NFIX, NFKBIA, NFS1, NGEF, NGLY1, NHSL3, NIBAN2, NIPAL2, NIPSNAP3A, NIT2, NLRP1, NLRX1, NMNAT3, NMU, NOD2, NPEPPS, NPR3, NPTX1, NPY1R, NR1D1, NSG1, NTF4, NTN1, NTRK2, NUAK1, OCA2, OCIAD2, ODF2, OGA, OLFML2A, OMG, OPLAH, OPTN, OSBPL5, OSR2, OSTF1, OVOL1, OVOL2, P3H2, P4HA2, PAK6, PALMD, PAQR5, PARD6G, PBX4, PCSK2, PCSK5, PDGFRB, PDGFRL, PDPK1, PDZK1IP1, PER2, PERP, PGAP4, PGLYRP4, PHF8, PHLDA2, PHPT1, PIERCE2, PIK3C2G, PIM1, PKDREJ, PKHD1, PKP3, PLA2G3, PLA2G4B, PLAGL1, PLD1, PLD4, PLEK2, PLEKHA1, PLEKHA7, PLEKHG3, PLEKHG5, PLEKHM1, PLPP3, PLPPR4, PMVK, PNPLA3, PNRC1, POF1B, PON3, PPIC, PPL, PPP1R14C, PPP2R2C, PPP2R3A, PPP6R1, PRDX2, PRKCI, PRR15L, PRRX2, PRSS2, PRSS22, PSMB7, PTGDS, PTGS1, PTN, PTPN13, PTPN21, PTPN3, PTPRE, PTPRF, PTPRS, PXK, RAB11A, RAB11FIP1, RAB11FIP4, RAB14, RAB25, RAB31, RAB3D, RAB3GAP1, RAB7B, RABAC1, RALBP1, RAPGEFL1, RASA4, RASAL2, RASEF, RASGEF1C, RASIP1, RBP1, RCAN3, RDH12, REXO2, RFPL2, RFX2, RGS12, RGS22, RHBDL2, RHEX, RIC3, RIPK4, RNF126, RNF128, RNH1, RORA, RPL35, RPL7A, RPRML, RSPH1, RSPO1, RTCB, RUFY2, RUNX1T1, RUSC2, RXRA, S100A14, S100A16, S100A2, S100A7, S100A7A, S100A8, S100A9, S100P, S1PR5, SASH1, SCARA5, SCARB1, SCEL, SCGB1D1, SCGB1D2, SCN11A, SCRN2, SDC1, SDF4, SDR16C5, SEC14L3, SECISBP2, SERPINA12, SERPINB13, SERPINB2, SERPINB3, SERPINB4, SERPINB5, SERPINB7, SERPINB8, SERTAD4, SF1, SF3B5, SGMS1, SGPP2, SH3BGRL2, SH3D19, SH3KBP1, SHPRH, SLC10A3, SLC16A12, SLC16A14, SLC16A5, SLC16A6, SLC19A3, SLC22A23, SLC22A3, SLC24A3, SLC24A4, SLC25A2, SLC25A25, SLC2A1, SLC2A4RG, SLC31A2, SLC34A2, SLC38A1, SLC39A2, SLC46A2, SLC4A10, SLC5A1, SLC60A1, SLC6A14, SLC71A2, SLIT2, SLITRK6, SLPI, SLURP1, SMAD1, SMARCC2, SMIM29, SMOC2, SMPD3, SMPDL3A, SNTB2, SNX21, SOD3, SOHLH1, SOX7, SP5, SPACA9, SPATA18, SPATA2L, SPINK1, SPINK5, SPINT2, SPRR1A, SPRR1B, SPRR2B, SPRR2D, SPRR2G, SPRR4, SPTLC3, SPTSSB, SQOR, SREBF1, SREK1, SRRM1, STAR, STARD5, STK4, STMN2, STYK1, SUCNR1, SULT1E1, SULT2B1, SYNCRIP, SYNE2, SYNGR2, TAC1, TACC2, TACSTD2, TAOK1, TBC1D3, TBC1D8, TBX1, TC2N, TCERG1L, TCF25, TCF4, TES, TFAP2B, TFCP2L1, TGM1, THBD, THBS2, THSD4, TIPARP, TLN2, TM7SF2, TMC5, TMEM125, TMEM154, TMEM187, TMEM204, TMEM254, TMEM45A, TMEM45B, TMEM79, TMEM97, TMPRSS11F, TMPRSS4, TMT1A, TNFRSF25, TNS4, TOB1, TOLLIP, TOM1L2, TP53AIP1, TP63, TP73, TPD52L1, TPPP3, TPRG1, TRIM29, TRIM7, TSPAN5, TSPYL5, TTC39A, TTC7A, TUBA4A, TUBA8, TUBB2A, TUBB3, TUBB4B, TUBB6, TUFT1, TUG1, TWIST2, TXN, TYRP1, UBAC1, UBC, UBE2N, UBR4, UGCG, ULK1, UNC5B, UNC93A, UNKL, USP15, VAMP8, VANGL1, VAV3, VIPR1, VIT, VPS13D, VSNL1, VWA5A, VWC2, WASF2, WDFY2, WDFY3, WDR72, WFDC5, WHRN, WIF1, WNT11, WNT16, WNT3, WNT4, WNT5A, XG, XKRX, YOD1, YTHDC2, ZBTB34, ZBTB38, ZBTB43, ZBTB44, ZC3H12A, ZC3H6, ZDHHC11, ZFP36L1, ZFP36L2, ZFYVE21, ZMYM2, ZNF143, ZNF185, ZNF24, ZNF264, ZNF273, ZNF365, ZNF562, ZNF750
Column: 12916_2017_851_MOESM1_ESM.xls-S17-Unnamed_21

Genes (554): AADAC, AADACL2, ABCA12, ABCD3, ABHD12B, ABHD17B, ABHD5, ABTB3, ACAP3, ACP3, ADAMTS5, ADGRL3, ADH7, ADM, ADORA2B, ADTRP, AGA, AHNAK, AHNAK2, AJUBA, AK5, AKR1B10, AKR1C1, AKR1C3, AKTIP, ALDH2, ANK3, ANKRD22, ANKRD35, ANKRD37, ANXA2, ANXA3, ANXA8, ANXA9, AOPEP, APCDD1, AQP3, AQP9, AREG, ARG1, ARHGEF5, ARID5B, ARL4A, ATP6V0E1, ATP6V1C2, AZGP1, BAX, BBOX1, BCL2L10, BDKRB1, BICD2, BMP7, BNC1, BSPRY, BTG3, C19orf33, C1QL1, C1orf116, C21orf91, C3orf52, CA12, CA2, CA6, CAMK1D, CAPNS2, CARD10, CARD18, CAV1, CAV2, CCDC3, CCDC80, CCL13, CCL18, CCL27, CCN6, CD109, CD1A, CD1B, CD1E, CD24, CD36, CD81, CD9, CDC50B, CDH1, CDH13, CDKL2, CDS1, CDSN, CEBPA, CELSR1, CENPP, CERS3, CFAP251, CFAP263, CFD, CFH, CFHR3, CH25H, CHI3L2, CHIC2, CHMP2B, CHRNA9, CISD1, CKMT1B, CLCA2, CLDN1, CLEC3B, CLIC6, CNFN, COL13A1, COL17A1, COL4A5, COL4A6, CORO6, COXFA4L3, CPA3, CPM, CRABP2, CRCT1, CRYBG2, CRYM, CSNK1A1, CSRP2, CST6, CSTA, CSTB, CTNNBIP1, CTSV, CXADR, CXCL14, CXCL3, CYB5D1, CYP26B1, CYP3A4, CYP3A5, CYP4B1, CYP4F3, DACT2, DAZ2, DAZL, DCN, DEFB1, DEFB103A, DEGS1, DENND2C, DGAT2, DGCR6L, DHCR24, DHRS9, DKK3, DLL1, DMKN, DNAI3, DSC1, DSC3, DSG1, DSG3, DSP, DST, DSTYK, DUOX1, DUSP1, DUSP14, DYNC1LI1, EDN1, EFNB2, EGFR, EGLN3, ELF5, ELMOD1, ELOVL4, ELOVL7, EMP2, EPAS1, EPB41L4B, EPHA4, EPN3, EREG, ESRP1, ETS2, EXPH5, F11R, F13A1, F2RL2, FABP5, FAM167A, FAM89A, FBXO36, FBXW7, FCER1A, FCGBP, FERMT1, FGFBP1, FGFR2, FGFR3, FIS1, FLG, FLRT3, FOS, FOSB, FOXQ1, FTL, FUT2, FUT3, FZD10, GABRE, GADD45A, GALNT3, GAN, GATA3, GCK, GDA, GJA1, GJB2, GJB6, GLDN, GLTP, GPD1, GPR87, GRAMD1C, GRHL2, GRHL3, GSTA4, H4C2, H4C3, H4C4, HAL, HAS3, HCAR3, HDC, HEBP2, HES2, HIGD1A, HLA-DQA1, HLA-DQA2, HLF, HMGCS1, HOMER2, HOOK1, HOXA9, HPGD, HS3ST2, HSD17B1, HSPA4L, HSPB1, ID1, IDE, IFI27, IFI27L1, IFT57, IGFBP7, IGFL2, IL18, IL1R2, IL1RN, IL20RA, IL20RB, IL22RA1, IL36G, IL36RN, IL37, IMPA2, INAVA, INHBB, IPPK, IRGC, IRX3, IRX4, ISM1, ITM2A, IVL, KCNK1, KCTD11, KCTD4, KDF1, KIT, KLF5, KLK1, KLK10, KLK11, KLK5, KLK7, KLK8, KRT1, KRT10, KRT14, KRT15, KRT16, KRT17, KRT2, KRT23, KRT33A, KRT5, KRT6B, KRT6C, KRT75, KRT77, KRT78, KRTDAP, LAD1, LAMA3, LAMB3, LAMB4, LAMC2, LAMP3, LCE1E, LCE1F, LCE2A, LCE2B, LCE2C, LCE3B, LCE3D, LCN2, LDLR, LGALS3, LGALS7, LGALSL, LGI3, LIPC, LNX1, LRATD1, LY6D, LY6G6C, LY6K, LY75, LYPD3, LYPD5, MAL, MAL2, MALL, MAN1B1, MAP1LC3B, MAP7, MAPK13, MARVELD2, MASP1, MBOAT2, ME1, METRNL, METTL9, MFSD12, MGST1, MICAL2, MMP10, MNMIP1, MPZL2, MSMB, MUC15, MUCL1, MYL6, MYO5B, MYO6, NCS1, NDFIP1, NDRG1, NEBL, NHSL3, NIPSNAP3A, NLRX1, NMNAT3, NMU, NPR3, NR4A3, NSG1, NT5E, NTN1, NTRK2, NUAK1, OCA2, OCIAD2, ODF2, OLFML2A, OSR2, OVOL1, PAK6, PARD6G, PCSK2, PDZK1IP1, PERP, PGAP4, PGLYRP4, PHF8, PHLDA2, PHPT1, PI3, PIK3C2G, PIM1, PKP3, PLD4, PLEK2, PLPP3, PLPPR4, POF1B, PON3, PPP1R14C, PPP1R7, PPP2R2C, PRDX1, PRKCI, PRRX2, PRSS2, PRSS22, PTGDS, PTGR1, PTGS1, PTN, PTPN13, PTPN21, PTPN3, PTPRE, PTPRF, PTPRS, QPCT, RAB11A, RAB11FIP1, RAB11FIP4, RAB18, RAB1A, RAB25, RAB2A, RAB31, RAPGEFL1, RASAL2, RASEF, RASIP1, RBM3, RDH12, RGS2, RHBDL2, RIC3, RNASE1, RNH1, RORA, RSPO1, S100A14, S100A2, S100A7, S100A7A, S100A8, S100A9, S100P, S1PR5, SASH1, SCEL, SCRN2, SCUBE2, SDC1, SDR16C5, SELE, SERPINA12, SERPINB1, SERPINB13, SERPINB2, SERPINB3, SERPINB4, SERPINB5, SERPINB7, SERTAD4, SGPP2, SLC16A14, SLC16A6, SLC19A3, SLC1A4, SLC22A23, SLC22A3, SLC24A3, SLC24A4, SLC2A1, SLC31A2, SLC39A2, SLC46A2, SLC6A14, SLC7A11, SLITRK6, SLPI, SMARCC2, SMPD3, SMPDL3A, SNCA, SOX7, SP5, SPATA18, SPINK5, SPINK6, SPINT2, SPRR1A, SPRR1B, SPRR2B, SPRR2D, SPRR2G, SPRR4, SPTLC3, SPTSSB, ST8SIA1, STMN2, STXBP6, STYK1, SULT2B1, TACC2, TACSTD2, TCERG1L, TFAP2B, TFCP2L1, TGM1, THBD, TMC5, TMEM125, TMEM154, TMEM45A, TMEM45B, TMEM79, TMPRSS11D, TMPRSS4, TNS4, TP63, TPPP3, TPRG1, TRIM29, TRIM7, TRMT9B, TRPM1, TSPYL5, TTC39A, TUBA4A, TUBB2A, TUBB3, TUBB4B, TUBB6, TUFT1, TVP23B, TWIST2, TXN, TYRP1, UCHL3, UGCG, UNC93A, VAMP8, VIPR1, VSNL1, VWC2, WDR72, WFDC5, WHRN, WNT11, WNT3, WNT4, WNT5A, XG, XKRX, ZBTB34, ZNF185, ZNF750, ZNG1B
Column: 12916_2017_851_MOESM1_ESM.xls-S17-Unnamed_22

Paper: PMC5458482 (part 5 of 7)
